Source: Rummagene, which extracts columns of genes from supplementary tables. Genes are given as human symbols even where the study used another organism, and not in the table's order.

Genes (8): AHSP, ARMC5, COX6A2, FUS, KAT8, SLC5A2, TGFB1I1, ZNF843
Column: supplementary_tables_ddaa054.xlsx-Supplementary_Table_9-Gene_Symbol
Caption: 5 × 10−8 at 55 SNPs (Supplementary Material, Figures S2, S3 and Supplementary Material, **Table S1**)  Click here for additional data file

Paper: PMC7390941
